Source: Rummagene, which extracts columns of genes from supplementary tables. Genes are given as human symbols even where the study used another organism, and not in the table's order.

Genes (162): ABHD2, ABLIM1, ACSBG1, ADAMTSL3, ADCK1, ADGRB3, ADGRG6, ADGRV1, AFAP1, AHCYL2, AMPH, ANGPT1, ANK1, ANTXR2, APBA2, ARHGAP10, ATRNL1, BBOF1, BCL11B, BLOC1S4, BMPR1A, CALD1, CAMK1D, CAPZB, CARD9, CBLL1, CDH19, CDH8, CDX1, CELF2, CHRNA4, CHRNA7, CHST11, CLCA2, CNOT4, COL14A1, COL17A1, CPA6, CYP7B1, DCN, DGLUCY, DIS3L2, DPP6, EFL1, EFNB2, EN2, EPB41L3, ERI3, ERO1B, FAH, FAM163A, FAM163B, FBXL13, FGF10, FHIP1A, FRAS1, FRMD6, FUT9, GALNTL5, GDAP1L1, GPATCH2, GPATCH2L, GPC5, GPR149, GTF3C4, HCN1, HECW1, HHIP, HM13, IFT122, IKZF1, IL16, IQCM, KHDRBS1, KIF13A, KITLG, KLF12, KRABD3, KRT3, LACTBL1, LAMB1, LAMB4, LARS2, LEKR1, LINGO2, LRP1B, LTBP1, LYPD6B, MC1R, MGLL, MTHFSD, MYO6, NAALADL2, NALF1, NAV3, NCOA2, NEK9, NKAIN2, NLGN1, NOTCH1, NTRK3, ODF2L, OXR1, PARD3, PDE3A, PDE8A, PDGFD, PDIA5, PHC2, PIEZO2, PLXND1, PNPLA1, PNPLA3, PSD3, PSMA2, PSMA5, PTPRN2, PTPRT, RAB3GAP2, RAD51B, RANBP9, RASGEF1B, RELN, RIMBP2, RNF103, ROBO2, RSPO2, SALL2, SAMD13, SAXO2, SBSPON, SGCD, SLC10A7, SLC16A6, SLC18A2, SLC26A4, SLC2A12, SNAPC4, SORCS2, SOX5, SRGAP3, STX12, SUGCT, SULF1, SV2C, SYN3, TADA2B, TAFA2, TANC2, TBX15, TJAP1, TMTC3, TRPM8, TSPAN19, TUBD1, TXLNB, USH2A, VOPP1, VWA2, ZFPM2, ZNF423, ZNF532
Column: Table_2.xlsx-Sheet1-Unnamed_4
Caption: group; (2) the Tibetan mastiff (including four populations of TCG, TCHQ, TCW, and TCY, **Supplementary Table S1**)  Click here for additional data file

Genes (97): ACOT7, ACSF3, ACSL6, ANK2, ANKRD11, ARHGAP10, ARHGEF3, ATP8A2, C6, CA6, CACNA2D3, CAMTA1, CBFA2T3, CCDC66, CD180, CDH15, CDYL2, CHMP1A, CHMP4B, CPNE1, CPNE7, DBNDD1, DEF8, DNAJC11, DPEP1, DRC4, EOGT, ERC2, ERGIC3, EYS, FANCA, FBXO4, FHIT, FRMD4B, GALNS, GDA, GHR, GPR157, GRIN2A, GXYLT2, H6PD, HCN1, HECW1, IL17RD, KBTBD8, KIF1B, LMOD3, LRIG1, LRTM1, MC1R, MROH2B, MTUS2, NCKAP5, NECAB3, NMNAT1, NPHP4, NR3C2, P4HA2, PDE1C, PIEZO1, PIK3CD, PKD1L2, PLCXD3, POLR1D, PPARGC1A, PTPRG, PTPRT, RALY, RBFOX1, RBP7, RERE, RNF166, SCIN, SHQ1, SLC10A7, SLC25A26, SLC25A33, SNAI3, SPAG4, SPG7, SPSB1, TAFA1, TAFA4, TARS1, TASOR, TCF12, TCF25, TMEM201, TRIB2, TSHZ1, TUBB3, UBE4B, VPS9D1, ZC3H18, ZFPM1, ZNF276, ZNF341
Column: Table_8.xlsx-Sheet1-Unnamed_4
Caption: frequency distribution with prick dogs. The XP-EHH analysis identified 101 genes (Figure 4B and **Supplementary Table S8**)  Click here for additional data file

Genes (48): AP2A2, ASAP1, ASZ1, B3GAT3, BMP6, BMPR1B, CALHM4, CCN4, CFTR, CHL1, CNTN4, CTNNA2, CYRIB, DOCK1, DOCK4, FAM13A, FER1L6, FGF14, FOXC2, FYN, GPR39, GRM7, IL5RA, KIAA1755, LHFPL4, LIPC, LMCD1, LPP, LRMDA, MAP3K20, MITF, MLXIPL, NTM, OPCML, OR10J5, PPP1R16B, PRTG, PTPRN2, RARB, RSRC1, SCFD2, SCUBE1, TGM2, TNN, TNR, TRAPPC3L, TSPAN5, ZNF385D
Column: Table_4.xlsx-Sheet1-Unnamed_4; Table_5.xlsx-Sheet1-Supplementary_Table_5_The_minimum_allele_frequency_of_SNPs_identified_48_genes
Caption: were identified from the three groups (Figures 3B–D), of which, 48 genes were overlapping (**Supplementary Table S4**)  Click here for additional data file

Genes (181): ABCC11, ACBD5, ADAMTS12, AGAP1, ALX4, AOAH, APP, ARHGAP10, BDH1, BMP5, C7, CA6, CABIN1, CACNA2D3, CACNB2, CAMK1D, CAMTA1, CAMTA2, CARMIL1, CBL, CCDC57, CDCP1, CDH11, CDH13, CFAP206, CHIA, CMIP, CNBD2, CNTN4, COLEC12, CPNE4, CPPED1, CRAMP1, CSMD3, CYFIP2, DAB1, DBNDD1, DDR2, DEF8, DEFB123, DIS3L2, DNAAF5, DNAH8, DNAI4, DNM2, DYNLT5, ECE1, ELAVL1, EMCN, EPB41L1, EPHB1, ESYT2, EYS, FASTKD1, FBN1, FBXO32, FGFR2, FHIP1A, FHIT, FLT1, FLT3, FMO4, FRMD4B, FRMPD2, FSTL5, GALE, GALNT5, GAN, GPATCH1, GPR157, GZMA, HGS, HHAT, HIVEP3, HS2ST1, HYDIN, HYLS1, IFT140, IKZF4, IL17RD, IL21R, IQCM, ITGB6, JPT2, KALRN, KCNB1, KIF1B, KIF1C, KLHL42, LITAF, LMF1, MAPKAPK3, MAST4, ME1, MMD, MMP20, MSRB3, MTUS2, MYO15A, NCKAP5, NDUFAF8, NECTIN1, NEK11, NELL2, NET1, NFIB, NLGN1, NPHP4, NPLOC4, NR6A1, NTAQ1, NUDCD1, NXPH1, OXCT1, PARD3, PBX1, PDE6G, PDHB, PEX14, PGM1, PIP5K1B, PKHD1, PLA2G2C, PPARGC1A, PPL, PRR5L, PTPRG, PTPRR, PTPRT, PUS3, PXK, RAB3C, RANBP3, RASA2, RASSF6, RBFOX1, RBM15, RFX4, RHBDF1, RSPO1, SALL1, SEMA3E, SH3PXD2A, SIRT7, SLC22A8, SLC25A12, SLC25A21, SLC25A33, SLC2A13, SLC32A1, SLC35A3, SLC39A11, SNRPG, SNX7, SOAT1, SORCS3, SPSB1, SYN3, TBC1D5, TCF25, TENM4, TMEM131L, TMEM17, TMEM201, TMEM204, TMEM86A, TNNI3K, TTC13, TTC29, TVP23A, UBN1, UBR4, USP24, VEGFC, VPS41, YME1L1, ZCCHC2, ZFAND5, ZFP90, ZHX2, ZYG11B
Column: Table_6.xlsx-Sheet1-Unnamed_4
Caption: 0.42 between the two groups. The FST analysis identified 183 genes (Figure 4A and **Supplementary Table S6**)  Click here for additional data file

Paper: PMC10540435
